Paper: PMC4978395
Source: Rummagene, which extracts columns of genes from supplementary tables. Genes are given as human symbols even where the study used another organism, and not in the table's order.

Column: pgen.1006248.s004.docx-0-Gene
Caption: which targets the coding sequences of 94 genes associated with a predisposition towards cancer (**S1 Table**)  Genes covered by the TruSight-Cancer gene panel.(DOCX)  Click here for additional data file
Genes (47): FANCF, CDH1, ERCC3, ERCC2, EXT1, FANCD2, CDKN1C, CDC73, CEBPA, FANCM, DDB2, FANCE, CEP57, EGFR, CDKN2A, FANCC, FH, FLCN, ERCC5, AIP, CYLD, BRCA2, DIS3L2, FANCA, BRCA1, ATM, BAP1, CDK4, BMPR1A, EPCAM, BRIP1, APC, FANCI, CHEK2, FANCG, HNF1A, ALK, DICER1, GPC3, ERCC4, BLM, BUB1B, FANCB, EXT2, GATA2, EZH2, FANCL

Column: pgen.1006248.s004.docx-0-Gene_1
Genes (47): NSD1, RET, PRKAR1A, KIT, TP53, NF2, RECQL4, MAX, NF1, MUTYH, MSH2, XPC, PALB2, HRAS, WRN, VHL, RB1, MLH1, STK11, PMS1, XPA, SDHC, TSC1, PHOX2B, SBDS, SDHB, PTCH1, SUFU, MEN1, MET, RAD51C, SMAD4, SDHAF2, TMEM127, PMS2, TSC2, SDHD, NBN, RAD51D, SMARCB1, RUNX1, PRF1, PTEN, RHBDF2, MSH6, WT1, SLX4
